Paper: PMC7272407
Source: Rummagene, which extracts columns of genes from supplementary tables. Genes are given as human symbols even where the study used another organism, and not in the table's order.

Column: 41419_2020_2632_MOESM1_ESM.docx-0-Gene
Caption: their TonEBPfl/fl littermates (n = 21) aged 8–9 weeks as described in Supplementary Fig. **1a**  Supplementary Method_Figure legends_Table
Genes (16): TLR4, IL6, IL18, CD74, CD14, MMP9, CCR7, MMP13, MMP2, CCL19, CCL2, CCL21, CD80, IL17A, CD86, IL2
